Paper: PMC4407561
Gene lists read by software from the paper's tables and supplementary files (Rummagene). Names were converted to human gene symbols, whatever the organism studied; row order is not kept.

Column: v1.xml-Table_I-Gene_name
Genes (33): DDX3X NAA38 DNAJB4 HSPB1 GIPR MANF JDP2 IRF2BP2 CAMTA2 RNF126 HSPH1 PHF14 AHSA1 DNAJA1 HSPA1L HSPA6 CIRBP DNAJB1 HSPA5 EXOSC9 BAG3 CRELD1 THAP2 SPR RBM3 GCNA HNRNPDL ADCY7 SLC1A3 OR8H1 TCEAL9 HSPA1A HSPA4L
